Paper: PMC7394753
Gene lists read by software from the paper's tables and supplementary files (Rummagene). Names were converted to human gene symbols, whatever the organism studied; row order is not kept.

Column: main.nxml--Unnamed_0
Caption: observed in all 23 measured cytokine proteins, including IL1β, TNFα, and IL6 (Figure 6U–W, **Table 1**)  Cytokine Protein Levels in the CeA After Exposure to WASMCSFGCSFVEGFGMCSFGRO KCRANTESInterferon-γMCP-1MIP-1aMIP-3a
Genes (7): IL2, IL7, IL5, IL18, IL4, IL10, IL13

Column: main.nxml--Unnamed_4
Genes (7): CSF2, CCL2, CSF1, VEGFA, CSF3, CCL20, CCL5
